Source: Rummagene, which extracts columns of genes from supplementary tables. Genes are given as human symbols even where the study used another organism, and not in the table's order.

Genes (23): ALDH2, APOBEC3A, AQP9, CLEC4E, CLEC6A, CLTC, ECD, FCAR, GALNT1, GAPT, GPR65, KDM6B, LPCAT2, NETO2, PPFIBP2, PTPN9, SEMA3C, SLA, SSH2, SUPT16H, TM9SF2, TMEM144, TNFSF13B
Column: medi-101-e29856-s001.pdf-0-Unnamed_0; medi-101-e29856-s001.pdf-0-Unnamed_4

Genes (25): BST1, CLEC12A, CLEC5A, CYBRD1, FAR2, FGD4, FKBP5, GNS, HAUS4, IDH3A, LY96, MGAM, MIS12, MPZL3, MSR1, MTMR4, NPL, PCTP, RNASE2, SDF2, SERPINB10, SIRPD, STK38L, TRIM21, USP32
Column: medi-101-e29856-s001.pdf-1-RGS1; medi-101-e29856-s001.pdf-1-RGS1_1

Genes (25): B3GNT3, CENPK, CFP, COMMD6, CXCL16, ERLIN1, FLT3, GPR62, IFIT1, IFIT2, IFNA6, IL18, KCNE3, MEGF9, MEIS1, MSRB2, PICALM, PITX3, PSME3, RNF144B, SEL1L, SLC31A1, SOS2, TLR7, UBE2D1
Column: medi-101-e29856-s001.pdf-2-WARS; medi-101-e29856-s001.pdf-2-WARS_1

Genes (24): CD300LF, CDKN1C, CLC, COX16, CTSD, FCHSD2, FGD6, GCA, HMBS, LGALS1, MGST2, NCF2, NPC2, PADI2, PMAIP1, PYCARD, PYGL, RNASE3, RPL35, RPL41, SDR9C7, SPTLC1, UBL3, ZNF385D
Column: medi-101-e29856-s001.pdf-3-ROCK1; medi-101-e29856-s001.pdf-3-ROCK1_1

Genes (25): ACSL1, APEX1, APIP, ATP6AP2, CD300LB, FADS2, HSD17B12, HSP90AA1, IFNAR1, IL10RB, KRTAP5-6, LCN6, LMOD1, LY86, MTMR6, MYOF, NOP10, NT5C2, PDK1, RBM7, RNF135, SPPL2A, SRP68, TMEM147, YBX2
Column: medi-101-e29856-s001.pdf-4-ADAMTS5; medi-101-e29856-s001.pdf-4-ADAMTS5_1

Genes (25): ADAP2, ASPNAT, CD4, CHMP2A, CHMP5, CHPT1, EXOSC8, GLCE, GPR20, GRN, KRT6A, KRTAP10-1, LCN10, LCN12, LYPLAL1, MESP1, NDUFA8, NDUFB3, NXPH3, RAB18, SASH3, SBF2, SHH, TM6SF1, TSPAN18
Column: medi-101-e29856-s001.pdf-5-HIST1H2AM; medi-101-e29856-s001.pdf-5-HIST1H2AM_1

Genes (25): A4GALT, ADARB2, ANAPC16, BARHL1, CLDN3, COPS7A, CTNNA1, CYP2R1, DUSP3, EIF3H, FAM43B, FFAR1, FMO5, GGN, KCNJ2, MX2, NDUFAB1, PLD3, PRDM13, PRKACA, PRPF4, PRPH, TCEA3, TMEM121, UBL5
Column: medi-101-e29856-s001.pdf-6-LMO1; medi-101-e29856-s001.pdf-6-LMO1_1

Genes (22): ADAMTS5, CXCL16, CYBRD1, ERLIN1, GLCE, KCNJ2, KDM6B, LGALS1, MEGF9, MGST2, MTMR4, NETO2, PMAIP1, PSME3, RGS1, ROCK1, SDF2, SSH2, STK38L, SUPT16H, TM9SF2, UBL3
Column: medi-101-e29856-s001.pdf-9-geneName

Genes (14): CYBRD1, GNS, IL10RB, KDM6B, MTMR4, PCTP, PSME3, RGS1, RNF144B, SBF2, SLC31A1, SPTLC1, STK38L, WARS1
Column: medi-101-e29856-s001.pdf-10-SBF2

Genes (22): ACSL1, CYBRD1, ERLIN1, FADS2, FGD4, FKBP5, GLCE, GNS, HSP90AA1, IFIT2, MIS12, MSRB2, MTMR4, NOP10, PCTP, PICALM, PTPN9, PYGL, RAB18, SRP68, SSH2, UBE2D1
Column: medi-101-e29856-s001.pdf-11-NCF2

Genes (22): ATP6AP2, CHMP5, COPS7A, CTNNA1, CYBRD1, FCHSD2, FGD6, FKBP5, GALNT1, HAUS4, HSP90AA1, NDUFAB1, PCTP, PICALM, PRKACA, RGS1, RNF144B, ROCK1, SEL1L, SEMA3C, SRP68, STK38L
Column: medi-101-e29856-s001.pdf-12-USP32

Genes (23): ACSL1, APIP, CHPT1, CLEC5A, CLTC, CYBRD1, ERLIN1, FCHSD2, FKBP5, GALNT1, GLCE, KCNJ2, MEGF9, PTPN9, RAB18, RBM7, RNF144B, SBF2, SEL1L, SEMA3C, SLC31A1, SPTLC1, UBE2D1
Column: medi-101-e29856-s001.pdf-13-SBF2

Genes (23): APIP, ATP6AP2, CLTC, COMMD6, EIF3H, FCHSD2, FGD6, GAPT, HSD17B12, HSP90AA1, KCNJ2, MTMR4, MTMR6, NETO2, NPL, PICALM, PLD3, PSME3, RAB18, SOS2, SSH2, UBE2D1, USP32
Column: medi-101-e29856-s001.pdf-14-KDM6B

Genes (24): ACSL1, ADAMTS5, APIP, CHMP5, CLTC, CYBRD1, ERLIN1, EXOSC8, GLCE, HSD17B12, KCNJ2, MGST2, MTMR4, NETO2, RAB18, RBM7, RNF144B, ROCK1, SBF2, SOS2, SPTLC1, STK38L, UBE2D1, UBL3
Column: medi-101-e29856-s001.pdf-15-PMAIP1

Genes (24): ALDH2, CHMP5, CHPT1, CLTC, ERLIN1, FGD6, GALNT1, GLCE, HSD17B12, IFNAR1, KDM6B, LPCAT2, NPC2, PICALM, PSME3, RBM7, RGS1, RNF135, RNF144B, ROCK1, SOS2, SSH2, STK38L, UBE2D1
Column: medi-101-e29856-s001.pdf-16-ATP6AP2

Genes (23): ADAMTS5, ANAPC16, ATP6AP2, CXCL16, DUSP3, EXOSC8, GALNT1, GCA, GLCE, GNS, HSP90AA1, IFNAR1, KCNJ2, MEGF9, MIS12, MTMR6, NETO2, PMAIP1, ROCK1, SEL1L, SLC31A1, UBE2D1, UBL3
Column: medi-101-e29856-s001.pdf-17-PICALM

Genes (25): ADAMTS5, COX16, CYBRD1, ERLIN1, FAR2, FCHSD2, FGD6, GAPT, HSD17B12, KCNJ2, LPCAT2, MTMR4, NOP10, PCTP, PICALM, PMAIP1, PTPN9, SBF2, SEL1L, SEMA3C, SPTLC1, STK38L, TMEM144, TRIM21, UBE2D1
Column: medi-101-e29856-s001.pdf-18-RGS1

Genes (18): ACSL1, APIP, ATP6AP2, CHPT1, COPS7A, FCHSD2, FGD4, GALNT1, HAUS4, HSD17B12, MYOF, PMAIP1, PTPN9, RGS1, RNF144B, SDF2, TM9SF2, TMEM144
Column: medi-101-e29856-s001.pdf-19-IFIT1

Paper: PMC11132388
